Gene lists read by software from the paper's tables and supplementary files (Rummagene). Names were converted to human gene symbols, whatever the organism studied; row order is not kept.

Genes (5): C2, C3, C4A, C5, PSMD1
Column: 41598_2024_68868_MOESM2_ESM.docx-1-ID

Paper: PMC11300587
